Paper: PMC2628394
Source: Rummagene, which extracts columns of genes from supplementary tables. Genes are given as human symbols even where the study used another organism, and not in the table's order.

Column: 1471-2164-9-531-S3.xls-By_p-value-Unnamed_4
Caption: Table 2 (schizophrenia versus control) and Table **3**  Additional file 3Feature rankings with additional information  Click here for file
Genes (79): ABCG2, ALDH1L1, ALOX5AP, AQP1, BAG3, BHLHE40, BID, CANX, CD74, CRH, CRHBP, DDX3X, DDX5, DNAJA1, DNAJB1, DUSP1, DUSP5, DUSP6, EGR2, EIF5, EMX2, ETV1, FAM107A, FOS, GAD1, HLA-DPA1, HLA-DRA, HLA-DRB1, HSD11B1, HSPA8, JUN, KIF2A, KLF10, KLF4, LAPTM5, LBH, LY86, MRPS7, MT1E, MT1H, MT1HL1, MT1X, MT2A, NEUROD6, NNAT, NPY, NR3C1, NR4A3, NUDT4, NUDT4B, PENK, PER2, PPID, PPP1R12A, PTPRC, PVALB, RAB40B, RND3, RNF19B, S100A8, SDC4, SLC14A1, SLC16A1, SLC47A1, SLC5A3, SLC61A1, SLC67A1, SLTM, SOX4, SOX9, SST, TFRC, THNSL2, TINF2, TNFSF10, TYROBP, WTAP, ZFAND5, ZNF266

Column: 1471-2164-9-531-S3.xls-By_SVM_weight-Unnamed_5
Caption: Table 2 (schizophrenia versus control) and Table **3**  Additional file 3Feature rankings with additional information  Click here for file
Genes (94): A2M, ABCG2, AMFR, APOC1, ATXN1, CARTPT, CASP7, CD53, CD74, CDKAL1, CELF2, COX7A1, CXCL14, DDX17, DEFA1, DEFA3, DSP, EIF5A, EPB41L2, FOS, FRZB, GPNMB, GPR88, GSTM1, GSTM2, HBA1, HBA2, HBS1L, HLA-B, HLA-DPA1, HLA-DPB1, HLA-DQB1, HLA-DRB1, HLA-F, HSPA1A, HSPA1B, ID4, IGFBP6, IL17RB, ITM2A, KLRC1, KLRC2, LBH, LPAR6, MCPH1, MGAT5, MGP, MIPEP, MYL5, NAGA, NBPF10, NR3C1, NT5DC2, NUDT3, OLR1, PABPC1, PABPC3, PBX1, PDE4DIP, PENK, PEX6, PGAP1, PILRB, PLCXD1, PMAIP1, PPP3R1, PSPH, PTTG1, QRSL1, RAB3B, RAD23B, RYK, SEC31A, SEMA4D, SLC1A2, SLC39A8, SLC47A1, SLC4A4, SRSF6, SSH1, SST, SURF1, TAX1BP1, TFRC, THEM6, THNSL2, TNFSF10, TPP2, UROS, VIP, WDR41, WIF1, WIPF2, WNT5A
